Paper: PMC11030472
Gene lists read by software from the paper's tables and supplementary files (Rummagene). Names were converted to human gene symbols, whatever the organism studied; row order is not kept.

Column: nihpp-2024.04.12.24305742v1.nxml-Table_2-Unnamed_0
Genes (30): BRAF, TERT, BRD4, FGF12, ATR, FOXL2, CCND1, SOX2, RSPO2, TIPARP, ERBB3, SDHA, MCL1, XRCC2, PIK3CA, IRF4, ETV5, MAP3K13, CCNE1, FGF19, KLHL6, NOTCH3, FGF3, ERBB4, FGF4, BTG2, BCL6, RAD21, CDKN1A, BRCA1

Column: nihpp-2024.04.12.24305742v1.nxml-Table_3-Unnamed_0
Genes (8): NF1, CTNNA1, FH, CDH1, SDHA, QKI, AKT3, SRC
